Paper: PMC5056723
Source: Rummagene, which extracts columns of genes from supplementary tables. Genes are given as human symbols even where the study used another organism, and not in the table's order.

Column: pone.0164418.s008.docx-0-Nearest_gene
Caption: GWAS stage and are non-synonymous or related to diseases in previous reports (S2 and **S3**)  Further details of the 11 SNPs used for replication analysis.(DOCX)  Click here for additional data file
Genes (8): ATXN1, CAMK4, CBLN4, GPD2, GRM6, NRXN3, OXSM, SLC9A4
